Paper: PMC8223785
Gene lists read by software from the paper's tables and supplementary files (Rummagene). Names were converted to human gene symbols, whatever the organism studied; row order is not kept.

Column: pharmaceutics-13-00765.nxml--Formulations
Caption: at all possible 9 combinations. The composition of different combinations prepared is presented in **Table 1**  Composition of different hyaluosomes formulationsF1F2F3F4F5F6F7F8F9
Genes (7): ATP5PF, F2, F3, F5, F7, F8, F9
